Paper: PMC4497387
Gene lists read by software from the paper's tables and supplementary files (Rummagene). Names were converted to human gene symbols, whatever the organism studied; row order is not kept.

Column: supp_rrv014_rrv014supp_table2.xls-Tabelle1-Gene_expression_analysis_of_p53-related_target_genes
Caption: Supplementary Data
Genes (18): B2M, BRCA1, BTG2, CCNG1, CDC25C, CDKN1A, E2F1, EGFR, EI24, HDAC1, ID1, KAT2B, KRAS, MCL1, MDM2, RPLP0, SIAH1, SIRT1

Column: supp_rrv014_rrv014supp_table1.xlsx-All_identified_and_quantified-Unnamed_2
Caption: Supplementary Data
Genes (53): ACTB, ACTG1, ARPC1B, ARPC4, CALM2, CBR1, CCT5, COBLL1, CSTB, CTNNA1, CTNNB1, DDX39B, DYNLT1, EEF1D, EIF1, EIF4E, EIF5A, FIS1, GLRX3, GNB1, GNB2, HACD3, HNRNPK, KPNB1, LGALS1, MAP4, NAP1L4, NDUFB9, NPM1, ORMDL2, PEA15, PFN1, PLS3, PPIA, RAB11A, RAB6A, RER1, RPL4, RPLP1, RPS12, RPS29, RPSA, RTN4, S100A1, SHMT2, TGFB1I1, TGM2, TMSB10, TNPO1, TPM4, TWF2, U2AF1, YWHAE
